Gene lists read by software from the paper's tables and supplementary files (Rummagene). Names were converted to human gene symbols, whatever the organism studied; row order is not kept.

Genes (613): ANPEP, PNN, IMMP1L, APMAP, EPS15L1, PRR14, DNM1L, UBE2Z, RABL6, HSD17B10, HERC1, GLOD4, UBAP2, MNMIP1, PLEKHG3, TBC1D8, C3orf38, FAM20B, MGAT4A, EFL1, CDK10, MRPL3, CAPN10, DNAI1, PNPLA7, IMPA2, PLCD3, MAIP1, GCLC, UPP1, PCK1, RASSF6, SPAG9, LIMK2, CHID1, TFG, TRERF1, UNC13B, HSPG2, SFT2D2, TATDN1, CLCN2, CAMSAP1, CIAO1, PPP1R1A, PHKG2, HMGN2, DBF4, ACOT9, TLE5, KCNIP2, PSMA7, HPGD, EIF6, PABPC4, ADGRB2, PLGRKT, THAP3, UBE2K, ISX, NCK2, TMEM134, MTCH2, SLC27A1, SVIL, KLHDC2, MAMDC4, HELZ2, TSLIG3C, DCK, RORC, COX5B, MAPK11, CENPV, DBNL, NCOR2, LSP1, NELFB, GPR137, SEPTIN1, TNPO2, ARFGAP1, ADGRG7, MYO15B, TDRD9, ITPA, INO80E, GNA13, HNRNPA2B1, LSM5, RAB43, LEAP2, TMEM167B, PCNX1, PSAP, RPL11, POU2AF3, SLC35H1, CLDN7, PRKAB1, WRAP73, MAN2B1, DLG3, KMT2C, KHNYN, SMN2, NUBP2, CTRL, FMNL2, CDC14B, FAM76B, MBNL1, CRACR2B, RPL34, WDR45, DCBLD1, CALML4, BCDIN3D, CAPRIN1, DGKZ, ZNF605, SLC5A6, CAST, DYRK3, AFMID, PTP4A2, CHMP7, TRUB2, NOXA1, CAMK2D, C21orf91, CHMP5, NDUFS6, ALG3, MLXIPL, PDLIM7, HLA-B, DNAJC19, PPP4R3A, SH2D3A, YTHDC1, SEMA6D, OSBPL10, TMEM184A, AIFM1, CERT1, BEND7, ATMIN, CEP44, DDR2, TSNARE1, CHKB, HERC2, TLN1, HMG20B, VCL, THOP1, LAT2, ZNF638, SCAF1, CAPN15, RCOR3, EPG5, MIB2, ANGEL2, RPS6KB1, VPS26A, SEC31A, MS4A8, EIF4A2, RAB17, CEP43, DENND10, RPL28, POLDIP3, SMIM7, RAB6A, CLCC1, APRT, EYA3, PFKP, MCM4, SF3B2, RNASEH2A, SMARCC2, MRPS18C, VRK3, KIF16B, SLC25A3, WASHC3, TRAPPC2L, KIF1B, SLC37A2, PIK3R2, MFN1, ANKRD37, ATP5F1D, TMEM214, TYW1, KLHDC10, MADD, SIPA1, BNIP2, XG, ENPEP, GPHRA, HSD17B8, TFDP1, ZNF512B, APBA3, EIF4G1, TSR2, DALRD3, PLEKHA1, RAB3IP, FAM219B, TACC1, TXNRD1, CPSF1, TUBGCP6, MXD3, STAM, ZFAND3, MXD4, MORF4L1, COQ8B, APC, MRPL18, PRR3, TYROBP, PTPN18, MARK2, KARS1, NDEL1, SLC35G1, CUL4B, CLDND1, RNPS1, AIMP2, PEX26, DGAT1, MCUR1, ELOVL1, SLC37A3, NAPB, AGAP1, PIPOX, DEF8, ARID4A, KLHDC1, ECI2, KDM1A, KDM5A, FAN1, HERC3, KCTD10, NARF, VPS9D1, MRPL52, LIMA1, ETV6, RIIAD1, UROS, ACER3, ADIPOR2, PYCR3, SLC9D1, PPP4R2, CA7, LAMB1, AMBRA1, LTBP3, JTB, TSC1, PTCD3, EPB41L3, MRPS18B, RNF149, PITPNM1, VCF1, MAN1B1, CEP170B, EEF1D, HIGD2A, UQCRB, SLC25A14, SLC23A3, JPT1, CKB, KIF23, STRADB, SCARB2, NDUFAF3, FDX2, TNRC6A, EEIG1, RAB5C, HMGCS2, POC5, RPL23, CCDC17, SLC12A7, UPF3B, CIPC, SERF1A, RNF126, GOLIM4, NIPAL2, SLC20A1, BRSK1, NAPRT, GCLM, PSMB9, SUMO2, BCO1, TMED5, NAA50, C8orf76, SFT2D1, ZDHHC20, CDC42BPG, RAB3GAP1, HIRA, ACAA1, BPHL, WAC, SRPK2, MYH11, TJP3, SF1, SLC39A4, NASP, CDCA3, PRPF3, MPZ, HINFP, ANKRD28, HYOU1, CLCA4, MCOLN1, IL17RC, PTGS1, MS4A12, CUTC, PLXNB2, UBXN6, C11orf58, CD74, CLIC1, SKA3, WEE2, LARP4B, TRAPPC3, KIZ, ITGA6, BPTF, AKAP9, ERBB3, VWA7, ATG13, RPS6KC1, DUSP22, ZZEF1, SEMA6A, ECI1, AKAP8L, GLT1D1, MAP4K3, FOXK2, SLC7A9, RUNDC3B, SDF2L1, DAXX, GUSB, CABLES2, DVL1, NPTN, METTL25, DENND4C, RPS11, TRNAU1AP, YKT6, NAA35, MMD, MRPL38, TEX30, SEC24C, CARD14, RCE1, CEP63, CLNS1A, LRRFIP1, RCC1, NCAPD3, PPIH, IFTAP, HAX1, TMEM253, TRAF2, PCBD1, MFF, CYP3A5, CDK16, PRELID3B, DNPEP, SCAF11, AMPH, SMLR1, WHR1, YAE1, VPS8, FBXO22, ZDHHC16, ISCA1, NGEF, DDX52, MIX23, INSR, NOC2L, TMC4, CACNA1C, BMP1, EDC3, SLC17A5, MAGI1, MTSS2, RNF115, SPOPL, DYNC2I2, NAA60, TMEM64, MKKS, ORMDL2, RIC8A, CD44, SMPDL3B, DPH1, MCU, FOSL2, MRPL40, NFXL1, ST7, SLC37A4, NFU1, AGR3, RNF181, FBXW9, ITGB4, HEXD, NUDT1, TRIP10, ARPC1A, APLP2, PER1, TMED3, DESI2, SPCS1, EPB41, ABHD4, TRPT1, MTFMT, SOAT2, POLR2H, CANX, FASTK, UBLCP1, EEF2K, FABP1, B4GALT3, PHPT1, ENAH, N4BP2L2, WDR83OS, ENTPD2, CA9, RAB11FIP1, PPP4R3B, RFC1, ACY1, COQ8A, PLA2G4F, TP53, MAP4K5, SBNO2, TEP1, POLDIP2, ALS2CL, SF3B3, PARP2, BLTP1, GSTK1, PEX10, ARL6IP5, SIGIRR, SQSTM1, PLSCR1, IQANK1, EPN1, AGTRAP, COPS9, COASY, JMJD4, PITPNA, ILF3, TRIM4, SIRT1, PIAS2, FANCE, ZDHHC6, KRT8, FOXRED1, KLC1, MICALL2, SMOC2, MEP1B, UBP1, DMTF1, INTS11, ABCC1, PCM1, ROGDI, MYO7B, GSDME, NF2, ADD1, IGSF5, PICALM, PPP2R5C, STIM2, TAF13, HEATR5A, SREBF2, DNAJC14, C2CD5, MLLT10, NPAS2, LGALS4, SCRIB, UQCRH, EML4, SPARCL1, PKDCC, S100A14, PARP11, PXMP2, BRAF, BCLAF1, ILKAP, MBD5, PRAF2, RAB34, SRRT, SLC52A1, DSG2, MAP2K4, AGRN, FAM133B, FXR1, ARGLU1, SGSM3, HM13, ATG5, ATP13A2, ELP2, RMC1, HNRNPH1, TCF4, TMEM259, VPS16, PTPMT1, CTH, CDCA7, DNTTIP1, DHPS, BRPF3, TMEM54, GGNBP2, ZNF655, TRAF7, PLPP5, FBXO31, GOLGA4, SLC7A2, OSBPL9, RPL12, GSTM3, PCIF1, C18orf21, SLC38A7, ATIC, FKBP14, GTF2I, MARK3, ZNF207, USP25, WDR33, FBF1, SLC4A7, JAM2, DUSP19, TEX264, LPIN1, MARCHF7, USP45, PPCDC, DHRS11, MFSD2A, RALGPS1, SLC51B, MYO9B, SLC30A6, PGGHG, ZNF653
Column: ECE3-11-12003-s009.xlsx-5_gut-Gene_Symbol; ECE3-11-12003-s009.xlsx-ASGs_in_each_tissue-ASGs_5
Caption: genes (ASGs) with an average of 5.1% of expressed genes in each tissue (Table **[Link]**)  Table S6  Click here for additional data file

Genes (1273): STRN4, ANKRD28, TCTN2, TBC1D9B, CDC42BPB, DUSP11, APMAP, RSPRY1, LGI4, FADS1, CACNA2D1, EIF4G3, PHLDB1, ALDH5A1, BPHL, PISD, BBX, CCNYL1, APBA3, MRPL3, AGFG2, TVP23A, SMCHD1, ETV1, ABLIM1, RLIG1, CNTN2, KIF1C, BPTF, BCAP29, COL4A1, ZFYVE16, WDFY2, SAT2, LZTR1, TOM1L2, ARHGAP45, RMND1, DCTN4, LRPAP1, STRADB, PHYKPL, FAM131A, ABCC1, NDUFAF5, CNN2, NEDD4L, CAMK2D, ETHE1, ABI1, HYOU1, FCF1, EIPR1, PRMT7, GDPD5, AP2A2, SPAG9, CDAN1, GRK4, AGO1, LYPLA2, MARCHF7, TMEM8B, GSTM4, GATM, AP1S2, CCND3, INTS1, CLIP3, MSMO1, ANGEL2, DIP2B, AFDN, ACAA1, ARHGEF2, PRMT5, NCKIPSD, SLC48A1, KDM5C, KCNH2, SNPH, HPS3, NUFIP2, ZBTB49, SUPT20H, COL13A1, PFKL, COPZ1, ACADVL, FLNA, MEAF6, CCP110, REEP3, SMARCD2, MAPK8IP1, NDUFAF3, PRUNE2, SCARF2, RPN2, FBXO24, FMNL2, RPL13A, CTNNB1, ATP2B1, ACTL6A, YAF2, PSMD11, CADPS2, KCNAB2, NFIX, POMGNT1, MRPS5, DHRS13, CLDND1, SETD6, PRKCSH, CAMK2G, PLPPR5, ADCY6, MYBBP1A, PEX19, CCNL2, COIL, EGLN1, NEO1, PER1, IGFLR1, FAM169A, PPP3CB, RAB3IL1, HEXA, CDC42BPG, WSCD1, DENND6B, CYP39A1, PRPF40B, RAPGEF2, ASXL2, CALY, YRDC, SORBS2, UFD1, FNIP2, NPL, LAP3, PSAP, FNBP1, PTGDS, ZYX, ROCK1, ITPRID2, SMIM13, STAP2, SH3GL3, SLC4A1AP, MBP, RYR2, CAMTA2, RAP1GDS1, NDUFS7, METTL24, TMEM18, CLUH, HAUS2, MCF2L, TM7SF2, GOLGA3, GSTK1, EPB41L2, HTRA2, ATP6V1E1, KIDINS220, RNF25, TMEM161A, DBN1, DUS2, GIMAP8, LSM14B, OSBPL9, GYG1, ANK1, COX16, KLHL2, FAM234B, PIP5K1A, EIF4A1, MMP24, XPO7, XKR8, ARVCF, KGD4, LDLRAP1, ATP6V0B, IL16, MRPL18, RNF115, SENP6, NCSTN, KHK, NCOR2, TYROBP, MFSD11, FHL1, EAPP, SLC4A11, MICAL3, CFB, ACTR3B, SEC11C, NDRG2, SUPT5H, MAP3K10, AP3D1, CHGB, ANK3, PDE4DIP, MSH5, C6orf62, EHBP1, C1orf50, RIT1, TPD52L2, CLASP1, LRRFIP1, ABAT, IPMK, TXLNA, SART1, PGGT1B, ALDH3A2, TRPC1, LSM7, MTA1, SLC44A1, MYO1C, ELMOD2, BSCL2, EXOC7, RGS12, CD47, IL17RC, PCSK5, MMGT1, PRSS36, DICER1, RNASEH2A, MACF1, TNS3, KIN, DOCK9, RANBP10, JAKMIP3, HARS2, CHI3L1, PIKFYVE, PTPRE, MTSS2, RNF130, IDH3B, NSD1, UPRT, PHKB, NDUFS8, FAR1, PTPRA, SLC38A10, CYFIP2, SCRIB, EPN2, HEXD, DCAF6, SSBP3, NOA1, SGK3, STX10, CERS6, NUMA1, DCTN3, MAL, APP, DNAJC15, KANSL3, BRF1, MRPL11, WDR48, PITPNM2, SNX19, NIPAL2, MZT2A, COG1, TSR2, SNX1, KIAA1614, ADAM17, COQ6, EEF1AKMT4-ECE2, PBX2, TLE5, SCARB1, GALK1, MPDU1, MKKS, CDK6, ASB11, ZFYVE27, RPS14, GTF2H3, PPOX, POMT2, ZNF512, KLHDC2, DOCK6, CAMK2B, PRPF3, RAB3IP, SRSF9, CCNC, PDK3, SAAL1, PLPP2, FN3K, FLOT1, PPP6R3, METTL25, HFM1, MUTYH, ELMO3, ATP1B2, AUH, NUBP1, SUCLA2, CNIH1, NADK, SRRT, MTMR3, CADM3, RNF157, MPRIP, ZNF263, HELQ, GBA2, UNC13B, CEP192, KTN1, CEP89, PGAP2, CA3, MSL3, YPEL2, NCAPH2, SLC4A7, LIMK2, INPP5A, EML2, PCGF1, LRBA, USP54, TLCD3B, MYNN, FAM135A, KAZN, ANP32A, SMARCD1, PSMA4, KDM8, NREP, SP3, WNK1, PPP2R5A, MAP3K7, TPD52, ACTR3, TSLIG3C, AFAP1, KMT2E, CCDC107, AKR1A1, STK25, MTPAP, ZFAND2B, GRIP1, ZNF827, MRPL53, FARSB, EPB41L3, LUC7L2, ZMYM1, SLAIN1, SFXN2, GFUS, R3HDM1, LUC7L3, ERBIN, OGDH, TTLL7, KCNT1, IFT88, SMAD4, MIB2, ARHGAP26, SUMO2, SIRPA, ZNF175, LRCH4, PTGES2, MAN1B1, STK10, SGTB, OCIAD1, B4GALNT3, ATG13, BAZ2B, DNAJC14, AKAP8L, SGSM3, COL11A2, SLC12A4, FOXRED1, SCOC, ARHGEF25, EIF2B4, SMAD2, TMEM106C, CUL7, RIC8A, PRMT2, TSPAN5, MARK2, ZNF568, NBN, ACD, AP4E1, ARL6IP4, GLRX2, P2RX2, CD2AP, TUFM, NELFB, UBE2Z, SNX15, PACSIN3, KCNQ4, PPP1R12C, SRCIN1, GPATCH8, NSMF, TMEM63B, STX18, RPS6KB2, EVI5, DENND5A, HM13, GPAA1, SMARCD3, HSF2, ERMARD, PRKCE, TOP3A, DCTN1, MFAP3L, ARSA, CHCHD6, CD74, FEZ2, SYPL1, NASP, RNF114, MFN2, USE1, ATP1B3, NOL9, GPM6B, PHLDB2, CASK, TSPAN2, RASIP1, PLEKHB2, R3HDM4, UBA3, CAMSAP1, PPP1R1B, RPF1, CCDC40, NDUFV3, RPS6KA3, ZNF385A, PPIP5K1, STRBP, LIN54, PPIL2, KNDC1, MRPL42, GLOD4, EDEM3, HMBS, SYK, IFTAP, PRPF38B, DRAP1, PPFIA4, MAP4, OXR1, ZMYM2, LRCH2, SLC4A10, CORO7-PAM16, GCLM, MAGED1, USP28, ST6GALNAC2, UPF3B, RPAIN, RPS19BP1, RAB37, LRRC74B, U2AF2, TM2D3, BAALC, ARFGEF2, MEF2D, FRY, AP3S1, TNPO1, MORN1, SARS1, SFT2D1, MINK1, USP34, IDH3G, DCP1A, CBS, GADD45A, GALNS, GAS2L1, C8orf34, SLC35E2B, GASK1A, ADD1, LPIN1, RTEL1, MROH1, SSBP4, RIC8B, HNRNPM, DNAJC19, AKT1, TXN2, CARMIL1, ARHGEF10, NPRL2, PTPDC1, TDP2, DNM3, IFT43, ANKS1B, TRIP4, FAM221B, METTL21A, DLG3, GALE, SETD5, CRIP3, NBR1, DENND4C, NIPSNAP2, ABLIM2, CAPN15, GRIK4, GALC, NAE1, ATP13A2, CYRIB, CFAP61, SNAP91, KIF1A, GTF2I, ARG2, CLU, BRCC3, KMT5C, SETDB1, RAB2B, MLLT1, DDHD1, MICU1, GTPBP4, VDAC2, JAG2, UBR5, PGPEP1, L1CAM, KIF2A, FAHD2A, CTSF, PRRC2C, ASNSD1, SLC17A7, ARHGEF17, PCLO, MTUS1, TMEM54, PHKG1, NOP16, APC2, SIDT2, UAP1L1, FBXW8, PPFIA1, CLTA, ARMC2, POLR2I, RALGAPA1, ANAPC5, ALG13, UCKL1, PORCN, BCLAF1, ERCC3, ZNF385C, AIFM3, MPDZ, ERAL1, UROS, ZNF354A, WDR54, HDAC10, ZDHHC1, SNX6, HLTF, MFHAS1, MAP7D2, SLC75A1, POGZ, NTPCR, IMMT, ELMOD3, CEP76, ANAPC7, RNASEH1, MARCHF8, SMARCC1, PARG, KIAA1549L, ATP1A3, ACSL6, CLTB, DGKQ, TOM1L1, ASAP2, GOLIM4, HNRNPH3, RCOR2, PPFIBP2, ACTR1B, INTS15, GALNT17, FBXO17, TMEM67, MDGA1, TPM1, CEP250, PDE10A, SLC31A2, RUNDC3A, APBA1, GPHRA, CCDC14, GMPPB, KALRN, PPRC1, GALNT3, PLD3, MAGI1, PCBP2, IARS1, BIN1, SEC22A, CKMT1B, FBXO44, HNRNPA2B1, TMEM240, HDHD2, ACTL6B, INO80E, SSR4, OSBPL5, SKIC2, MLX, SECISBP2L, D2HGDH, NF2, MMD2, AFF1, SLC12A2, CBLN1, ACAD10, JDP2, ATP6V0A1, LIMA1, FBXL5, GGA2, MAP1A, CLCN3, TRMU, TSPAN17, CCDC175, VAMP4, B4GALNT1, PKD1, DLG5, VPS13D, ZUP1, DOCK3, SNAP25, RBM24, TARS2, ARL2BP, SLC37A4, ANKS1A, TRIP12, RNF38, MEIS1, GUSB, SLC6A8, CEMIP, SNUPN, DOCK7, NDUFS2, PPP4R1, DDX1, CRIP2, MTFR1, IKBKE, SIPA1L1, PLCG1, PSME1, TARBP1, MTMR1, PLSCR3, ST8SIA1, RALGAPB, IVD, PMM1, MICAL2, CDC42BPA, APBB2, UAP1, RALA, ZSCAN25, RPL34, TNFRSF25, AK1, UBR1, CENPC, RTN2, FNIP1, PSME2, CDC34, ITSN1, ZNF512B, CALD1, REEP2, PITRM1, PSMD5, MYL5, CPPED1, ANAPC4, FGFR1, SLC41A3, RETREG3, OSBPL1A, BCL7A, SIRT3, GCDH, ESCO1, INTS11, DNAJC5, PSMC4, HIPK1, KIF3A, ASIC1, UQCRH, PLEKHA4, ITPR1, CYP27A1, FKBP2, RNF175, NFATC3, SYNJ1, SLC44A2, RBM47, PSMD8, SGCE, COPZ2, NECAP2, NUDT22, FAM120A, NIT2, EYA3, ADGRL2, XYLT2, ITGA2B, CPAMD8, ISOC2, TFDP2, NAA60, MAP3K12, TIMM23, STX3, ILF3, MYO18A, CLK4, RRAGB, PGM2L1, NUP205, BCL9L, HMGN2, SHMT2, PRPF8, SCARA3, OGA, P3H1, MED24, GOLGA4, RAB4B, DTNA, NADSYN1, HERC1, SPOCK3, NDUFS1, APBB1, ARHGAP44, CLSTN1, CLINT1, SCMH1, DNAAF3, TSC2, SCFD1, PTBP1, AAAS, HACL2, NF1, KLHL32, TNIK, TRAPPC6B, BLTP2, SLC25A33, SLK, CZIB, RASA2, CLASP2, FAM193B, PARP2, MAPK10, ETV4, NET1, WBP2, ATG9A, MEMO1, MPZL1, GABBR1, MCOLN1, GPD1, NAA50, ZNF331, WNK4, VLDLR, FASTKD4, ASAP3, SETD7, REEP6, PAXX, DCLK1, ACTN4, RFX3, AIP, GTF2H2, FBXO25, VEGFB, SLC25A3, ZFYVE28, TUBA1A, HNRNPH1, KYAT1, FHOD3, ATL2, GPAT4, ALG6, ANO8, MARK3, UBXN8, SCN1B, SEPTIN5, HDDC2, PPP6R1, THOP1, PDHA1, FREM1, NCDN, MYO5A, RBM7, ROGDI, RTN1, RNF126, TMEM256, SH3GLB1, ZNF653, ABI2, FBXW4, FCGRT, KLHL7, IQGAP1, RILPL1, ELMO2, SUCO, NT5C3B, PHKA1, ZFYVE19, RBM39, AGAP1, RELN, DDX52, PCGF3, ABCF1, AGRN, RANBP3L, TESC, ALKBH4, ARFGAP1, AP1AR, PPP1R9B, MGA, HAUS7, TPM3, DGKZ, PYCR3, IMPA1, RAMP1, CCDC187, PARP6, SIPA1L2, CIPC, MFN1, EP400, ASL, C18orf21, UBLCP1, TRAF7, SPINT2, ARHGAP12, GPR153, KIT, PRR14, NPM3, APEH, TNNT3, AHI1, MTMR8, ABCA7, RUFY1, HIF3A, MTR, DOP1A, L3MBTL3, DBNDD1, ABHD17A, ATP5F1D, PIGF, MARK4, HLF, YIF1A, KDM1A, TMEM259, SPTBN1, STARD10, ZCCHC9, TAB1, COL25A1, HAX1, PRRC2B, THOC6, RABAC1, MPP2, CXorf38, RRP1B, RIF1, CISD3, DPF2, GPATCH2L, KCNC1, ANKRD13D, MAT2A, TXNRD3, APRT, EML3, MYH14, PPP1R12B, KCNIP2, EIF2AK4, C21orf91, FCER1G, RETREG1, PPARGC1B, COMMD7, CALB1, NDRG4, TEP1, PTPN18, TRRAP, SRPK2, MAPK12, EMG1, SPPL2B, KCTD17, TPP1, FAT1, DGKD, LETMD1, EIF4H, FASTK, UNK, GCLC, OXA1L, PTPRM, CADPS, AMMECR1L, NFASC, LPCAT4, BAK1, TMEM68, ADRM1, TYRO3, BCL2L13, KIAA0232, ACAP2, MAP2, ARHGEF11, GPSM1, ATP11B, TNS2, SH3GLB2, RPE, FHOD1, NLGN1, DPH1, NDUFB6, MAPT, DNM1L, MAN1C1, KIFC2, MAP3K4, NOP2, ZNF276, DCLK2, ZNF346, STIP1, ALDH1A2, SYNE1, SNX5, DYNC2I1, SIRT2, UBR4, CYB5R4, MTMR11, IL11RA, ZWILCH, CCDC136, RNF214, NPR2, WASHC2C, MAN2A2, MAP3K6, NAXD, UBE2D1, PCNP, IMP4, DYNC1I2, PICALM, UNC13D, HSD17B8, WIPI2, NCKAP1, SFXN3, HDAC7, GUK1, NLGN2, TYK2, APPL1, C8orf33, MIA3, BAG6, SLC22A17, GPR108, FOLH1, PKP4, LRP1, PHKG2, FKBP4, DKK3, APLP2, AFAP1L2, PHACTR2, MGAT4B, MLF2, PRKAG1, EIF4G1, ATP9B, CRAT, C9orf72, SPHK2, NR1H3, APTX, ETNK1, TMEM245, PTPRN, OS9, PCBP3, MYO9A, AMDHD2, FBXO38, SPTAN1, TOR1B, BTG1, SLMAP, IMPDH2, MEF2A, ZCCHC2, LMO7, SAXO2, KIAA1217, FPGS, MSANTD3, DST, BRD8, AKAP9, DCAF15, MYEF2, COCH, CDC7, ANKRD52, UBAC2, PLCB4, UBE2K, CPEB4, TRIO, KCNC3, AFMID, E2F5, CCDC47, SETD4, FLNB, ARL13B, TAF6, MRPS23, VPS16, ILF2, NPAT, RHBDD3, FMR1, SUSD4, C2orf80, SEPTIN4, SUMF2, SHFL, PPT2, TMEM184B, CSNK1G3, SEC14L2, SPAG1, IGSF8, EME2, ULK1, ANK2, PREPL, EWSR1, LTBP3, CERS5, CEP350, ECPAS, TNK2, RPUSD3, MTIF2, GGCX, ADAM11, TRPC4AP, TACC1, TMEM17, PITPNC1, PPP1R3F, KMT2B, LOC102724023, RGP1, ATAD2B, UBXN11, TAF4B, MAPK8IP3, CCDC50, RAD9A, EPB41, SSBP2, PLOD3, DLGAP4, WDR45, EPSTI1, EPB41L1, CPSF4L, PLEKHA6, PACSIN2, PRPSAP2, CIAO3, EIF4G2, DVL1, WDR17, GBGT1, GRIN1, SHROOM4, RGMB, TRPM4, OSBPL6, GATD1, RNF10, SLC25A35, TMEM141, BOP1, SYNRG, CDC16, UBE4A, CLN3, MOCS2, CEP295, COL27A1, COMTD1, SLC13A1, ARHGAP21, ATRN, AAMDC, ASMTL, CLIP1, RUSF1, SNRPN, EIF4A2, ROBO1, MTCL1, DNAJC13, SF3B3, SSR1, CCDC141, WDR83, CARS2, RPL7L1, PDE4A, HAPLN2, NEK3, ADAM23, WASHC1, RMND5B, TTC7B, TRIM65, CDC37, SHF, VRK1, PICK1, SAXO6, OSBPL8, RPL8, ARRB2, ATP6V1H, MFF, TLN1, TAFA3, VIRMA, ARHGEF12, VEGFA
Column: ECE3-11-12003-s009.xlsx-6_cochlea-Gene_Symbol; ECE3-11-12003-s009.xlsx-ASGs_in_each_tissue-ASGs_4
Caption: genes (ASGs) with an average of 5.1% of expressed genes in each tissue (Table **[Link]**)  Table S6  Click here for additional data file

Paper: PMC8427577 (part 2 of 2)
